Source: Rummagene, which extracts columns of genes from supplementary tables. Genes are given as human symbols even where the study used another organism, and not in the table's order.

Genes (48): SST ABCB1 NEK2 LEFTY2 MLYCD FASN CD79B ELL SPTA1 CTSO PTK2 IFIH1 HADHB PSPH RAF1 VAMP3 MBL2 JUN EEIG1 ATP5F1E ADAM10 PPRC1 MPI RRAD MGST1 PPARG ETS1 SAMD9 ATP6V0D1 KIF4A MAP7 BAK1 CCND2 CLPB BLVRB IGFBP2 PRODH VLDLR RPA3 UPB1 PRG2 TPM2 IL4 YWHAG HNRNPR THBS1 PTAFR IGFBP6
Column: 41419_2024_6873_MOESM3_ESM.xls-Supplementary_Appendix_2-DUSP1

Genes (48): CD40LG EBI3 AHR CAMK4 PSMB2 KIF22 ABCG8 GNPDA1 BRCA1 MAPRE1 TAF10 UBE2L6 ECHS1 SERPINE1 OPHN1 DCXR CRISP2 ECH1 LGALS3 MAP2K3 ADGRL2 LYN ERGIC3 ABCC1 FAP ELP4 HADH COX5A MMP9 NAMPT SUV39H1 NDUFAB1 TNF F13B TCOF1 MYL2 FLNB PRF1 RYR1 MSMB ADM CDKN1C DNAJB9 ISOC1 FRAT1 JAG2 PREB CMPK2
Column: 41419_2024_6873_MOESM3_ESM.xls-Supplementary_Appendix_2-MAP3K8

Genes (48): PLAUR FGD6 GPR19 CD247 DAP ZC2HC1C PDCD4 LUM IFI27 SRPRB GPD2 PTGES AQP9 MCM5 FKBP5 LAMB3 RPTOR CBLB RRM2B NINJ1 YWHAH DOP1A FTL TRIM33 TMPO INHBE GATA3 UQCRC2 CSNK1E ATF5 LDB1 SEC31A DLG1 BGN IFITM3 HPRT1 HMMR CKMT2 CLTB WNT7A TNFRSF1B ACADS AKR1A1 TIMP1 LOX CDKN1A STC2 BNIP3L
Column: 41419_2024_6873_MOESM3_ESM.xls-Supplementary_Appendix_2-ETS2

Genes (48): SLC29A3 CALCR SLC22A4 ATOX1 GCK RTP4 IGFBP3 CLDN11 IL2 ATP2B4 RETREG1 COX6A1 VAMP4 BHLHE40 BCL2L11 FOS EPHX2 PPFIA4 CCND1 NDRG1 CFL1 CTSV BRCA2 SUPT5H PDP1 HK2 AKAP4 RAB31 AFAP1L2 HERC3 DPYSL2 ADAR SERPINH1 ISOC1 MCM6 PDK4 KPNA2 BIN1 CRLF2 PAK3 CA2 ANXA5 ADIG UBE2T CXCL6 GOSR2 NFKB1 RBPJ
Column: 41419_2024_6873_MOESM3_ESM.xls-Supplementary_Appendix_2-F3

Genes (46): CBX3 CDH4 BCL2L1 HSD17B10 NR1H4 C4BPB EDN2 HLA-DMA NIPBL CDKN3 G6PC2 MMP8 PPFIA4 IL2RG WDR90 TNFRSF1B IGFBP4 ATP5F1D FZD8 STK25 CCNA1 AHCY SPP1 STAT2 VPS4B MYH1 INHBA PLK1 PGM3 BTG3 CLIC2 LHX2 CDK4 B3GAT1 HSPA9 ABCD1 LY6E SERP1 FSTL1 NME1 S100A10 TJP1 ECHS1 RPA3 SIAH2 TP53INP1
Column: 41419_2024_6873_MOESM3_ESM.xls-Supplementary_Appendix_2-SDC4

Genes (46): PLEK PEX19 TRAF2 POSTN MAFF HSPA5 EGLN2 CCT6B RASA1 FBXW7 TRAK2 F2R ETV1 HMGCL OSM CHKA COMT ENO3 DNAJC12 NFKBIA SAMD9L SNRPD1 ZNF185 CD160 NFYB ALDH1A1 GABARAPL1 CDC25A PKLR CDK1 SLC20A1 PLK1 A2M STAT2 GPRC5C CD14 STAT1 QDPR NAPA SNAPC5 TP53 PEX14 IRS1 HOMER2 CHPF2 COX6C
Column: 41419_2024_6873_MOESM3_ESM.xls-Supplementary_Appendix_2-EGR1

Genes (46): LIF NPC1 LY6E GSTM2 LMO2 GNAS CS ERCC2 H2AX SATB1 MSX1 NEK2 TIAM1 DDIT4 MCM3 ELL2 C5 MYC ATP5PF CDK9 PACRG GCLC IRF4 ADIPOR2 FLII CLEC4A ACADVL PTPN1 AOX1 SKP2 MMP10 PHB1 G6PD SORBS3 CXCL9 EGLN3 SSRP1 THY1 SLC19A2 PLK3 GNGT1 EEF1B2 ACSL5 NHP2 TNFSF10 GP9
Column: 41419_2024_6873_MOESM3_ESM.xls-Supplementary_Appendix_2-IL6

Genes (46): WASF1 HEY2 CCND2 RASA2 RFC3 ALDH9A1 MCM4 NDUFB3 UAP1 SBNO2 HSD17B4 SLC1A4 GSG1 SRP14 MASP2 PTPN2 CLDN8 TSPAN13 KEL XPC H2AX TIAM1 DCTN1 LGMN ACAT2 HSD17B11 UBE2N IL10RA CFB BNIP3L TNFSF15 FXYD1 STX7 CDC25B IFITM2 SLC22A12 ECH1 SPP1 TOP2A ID3 HSPD1 ZC2HC1C SLC2A3 MDH2 PLAUR SRGN
Column: 41419_2024_6873_MOESM3_ESM.xls-Supplementary_Appendix_2-TNF

Genes (45): DHCR24 SLC7A5 AMACR IFNGR2 HEY1 RANBP10 TNC SLC25A1 IGFBP3 FHL2 HELZ2 JUNB IL1B PLK4 INHBA NOG PLA2G4A FZD2 AK1 ADCY2 CASP4 TPM3 AVPR1A TSPAN7 PNP FGG CA4 EDAR MCM6 RPA2 C3 SEC22B CDK4 DDAH2 EVL BMPR2 CXCL12 CHST6 NTNG1 NR4A1 TOP2A CAD SPMAP2 SEC24D IDH3B
Column: 41419_2024_6873_MOESM3_ESM.xls-Supplementary_Appendix_2-KDM6B

Genes (45): HSPA4L ELOVL5 SSR1 VPS45 KCNMB1 ADH1C RPL18 TRIM21 ELOA C8A CXCL11 TNFRSF12A BMPR1A TRIM10 TRIAP1 ARID4B SCUBE1 PLSCR1 ITGBL1 GLS PTPA ADGRE1 MAP3K8 ACADL PGLS TRIO DMD DUSP2 XBP1 HGFAC HDAC11 F2 NFIL3 LMAN1 TLR3 BIRC5 RAB31 CYP46A1 TFPI2 CDKN1B CDC6 BCL2 CLDN15 CSF1 OGDH
Column: 41419_2024_6873_MOESM3_ESM.xls-Supplementary_Appendix_2-NFKB1

Genes (44): EDEM1 FOS LSP1 PGK1 RHOB TOB1 TRIM21 PLAU PGAM2 NID2 PEX13 CX3CL1 CASP4 USP18 CST8 IGFBP3 PMAIP1 ADH7 CREBBP CDC34 TENT5C CLU VAV3 TAF12 ZAP70 SLA ARHGEF11 STX16 F11 LPAR1 BAK1 PMEPA1 MYBBP1A IFNGR2 IL12B CCNF TSPO2 NUDT19 PKP3 NDUFB8 CCNB2 THBS3 EMP1 IL18R1
Column: 41419_2024_6873_MOESM3_ESM.xls-Supplementary_Appendix_2-LIF

Genes (44): MMP14 NDUFA6 CYP26A1 PRDX5 KATNB1 NECTIN4 CHST1 CYP26B1 PRKCA DDX39A CDADC1 RBPJ NELFCD ADAM9 MCM5 CROCC EDC4 YKT6 UROS PTS MYC DCC STAG3 CSF1 GRPEL1 CCND2 INPP4B IDH1 ITGB5 PARP14 ID2 AREG TNF FGF6 ERRFI1 PTGS2 RRM2 STX4 SURF1 DDX18 UTP20 CD74 CHRNB1 RHOB
Column: 41419_2024_6873_MOESM3_ESM.xls-Supplementary_Appendix_2-PTX3

Genes (43): HMGB2 JAM3 MMP3 XK STK25 APAF1 MCCC2 PEX11A HSPA1L PF4 GSN PRC1 CXCL6 HSPE1 GPX3 COX6B1 RPS2 EIF2AK3 MGMT EPSTI1 PPP1CA TAF13 LMNB1 S100A1 ECSIT KIF5C CRAT CTSC PRMT3 GPC1 TRIB3 HHEX SPEG KRT4 RRP12 CTPS1 SNX2 FKBP5 MAOA HK1 TRIM26 CD40 OVOL2
Column: 41419_2024_6873_MOESM3_ESM.xls-Supplementary_Appendix_2-FOSL1

Genes (43): GSTM3 NDUFB5 CXCL16 CITED2 FARSA ARFGEF1 RALB USP15 SNCA SERPINA6 HAO2 IDE SLC25A23 MTHFD2 LDHA BUB1B FHL1 ETFBKMT PRKCE TAF6 TRAF2 GLRX PDGFRB C1S E2F3 ANLN ACLY SPTBN1 CXCL13 CAPN2 TRIB2 HSD17B6 CDH11 VIM TSKU GBE1 PDGFA PARP12 SELENOP SIAH2 PDAP1 TNFRSF9 GFUS
Column: 41419_2024_6873_MOESM3_ESM.xls-Supplementary_Appendix_2-NR4A1

Genes (41): INSL5 MAP3K6 KIF15 GNMT CAPG ACTN3 WWTR1 LOXL1 ABCB1 SDCCAG8 RIGI TAF9 MARK3 CR1 TSPO ARF1 ALG1 NDUFS2 COXFA4 CAVIN2 CDK5RAP2 PLAT SLC23A2 ADCY9 RXRA NDRG1 NMI RUVBL2 TNFRSF12A ISG20 LTBR EPHX2 LYN B2M DNAJB8 HSD17B7 SLC7A11 SRPRA ITGB4 CLTA RFC3
Column: 41419_2024_6873_MOESM3_ESM.xls-Supplementary_Appendix_2-JAG1

Genes (43): RALGDS RASGRP1 TMPRSS3 BCAR3 PRDX5 FBLN5 CCND2 GALK1 SCARB1 KRT19 ACTG1 BSG FN1 LTBP1 ACVR2A EZH2 RNF31 NDUFB1 MCEE DUSP6 PEX5 BCL3 CHEK1 IL15 RASA1 GP1BA SSR1 NOLC1 TCAP LAS1L UBAC1 PRNP IL13RA2 BLVRB RNPS1 GFPT1 MKNK1 FAS ST3GAL4 PCP4 GTF2A2 SMC3 CLN5
Column: 41419_2024_6873_MOESM3_ESM.xls-Supplementary_Appendix_2-CCL4

Genes (42): GLA M6PR SERPINB2 THBS1 BCL10 COL12A1 JAG1 AKT2 PEMT LDLR WSB1 ITGAV VPS37D CA1 PXMP2 TUBGCP2 PRPS1 CHEK1 MYLK SELENOW COX4I1 UBE2S PENK XIAP ERN1 ACAT2 EIF2S1 PUS1 NLRC5 SERPINA3 CAMK4 CTSH CDK1 LTB IL17RA MUC1 CFHR2 HLA-C SERPINB5 IPCEF1 HACL1 KMT2D
Column: 41419_2024_6873_MOESM3_ESM.xls-Supplementary_Appendix_2-GCH1

Genes (42): CA2 BDKRB1 RANBP1 TMEM8B LPIN1 CASP1 MYL3 CXCL10 BBOX1 ELN MAOA NSD2 SMC4 NME1 DGKA IFNGR1 LGMN GPD2 FNTA GOT1 CHCHD10 ESPL1 COX7C PTEN OLR1 FKBP14 IRF4 RBPMS IRF1 ALDH1A2 TIMP1 NMI B4GALT1 ABCG4 SQSTM1 PYGM WFS1 NR1I2 SGMS1 KAZN HSPE1 AUH
Column: 41419_2024_6873_MOESM3_ESM.xls-Supplementary_Appendix_2-CCL2

Genes (42): ZC3H14 CDH11 MCM5 HDAC1 IDO1 MAP1S MAK SPARC PDK1 ZBTB17 AK2 NR0B2 MYH7 CFH ARHGDIA CST7 RXRB RNMT BSG STC1 IL9R HPGD MDH1 SLC27A2 CCR5 CTNNB1 CYFIP2 MAPT CACNA1A TRIM14 FADS2 KYNU FBXO6 USO1 PYGM HMGB3 HRH1 MKI67 LAMA3 TSPO SLC29A2 UQCRFS1
Column: 41419_2024_6873_MOESM3_ESM.xls-Supplementary_Appendix_2-RCAN1

Genes (42): ARHGAP27 UBE2D3 COIL SPDEF STAM2 PSMB10 CDC20 DHPS SDHC WIPI1 BRDT TSG101 DCTPP1 RSU1 PDLIM3 KLF4 ALDH1A3 DBF4 FOXO3 FKBP4 ERCC2 COMP SLC35A3 GPX8 TDRD7 WLS FH F3 RGN TFRC CNBP PSMC2 RGS4 IRF1 IARS1 FN1 CD40LG GRK2 APOE ALDH9A1 LDB3 ZNF292
Column: 41419_2024_6873_MOESM3_ESM.xls-Supplementary_Appendix_2-DUSP2

Genes (42): DHX58 COX6A2 PHKG2 FGF17 MSH2 AMMECR1 TACC3 SERPINE1 TLR7 PLK1 C8B PTGFR GALK1 HMGCS2 COL5A2 IP6K2 TNFRSF12A KLF1 SPOCK1 LTBP2 APOA1 HSPB1 PNRC1 SUPV3L1 BST2 CXCL11 HLA-DOA UBE2E1 CD36 ATP6V1F GSR PPIF DOCK4 DNM1L RBBP8 CXCL12 YIF1A PRDX1 ICAM1 POLE4 BTG1 UQCR10
Column: 41419_2024_6873_MOESM3_ESM.xls-Supplementary_Appendix_2-EHD1

Genes (41): EGFR ITGB7 DHRS3 STAT2 DDIT3 PTPN21 LMAN1 PLIN2 COX7A2 SORD CCL2 MYC SERP1 CDC27 ALAD TANK KRT8 CA2 SLC6A12 FABP3 PTGIR PARP9 VPS37B GJB3 GLMN MCM2 ADD1 ANTXR2 CDKN1C OPTN BMP1 IKZF4 RHOA KIF2C ADA KCNN1 TMPRSS3 SAC3D1 SATB1 CLDN18 LAMP2
Column: 41419_2024_6873_MOESM3_ESM.xls-Supplementary_Appendix_2-IER2

Genes (40): MAL2 HLA-F CDKN2C PRKAR2B TRIB3 IRAK4 DKC1 GSTK1 C9 GCH1 MYL7 DIO1 NT5C3A HMOX1 IMP4 TNFSF9 PNPT1 GBP4 INCENP GUCY1A1 RPL39L PRLR CD55 YIPF6 KAT2B DLGAP5 AP3S1 LIFR ANGPTL4 TIMP2 PSMB9 CSRP2 SUCLG1 GTF2F1 IL32 GPD1 IL6 RARA SELENOP SAMHD1
Column: 41419_2024_6873_MOESM3_ESM.xls-Supplementary_Appendix_2-REL

Genes (40): TRIM25 CREG1 ITGB5 SLC25A4 NDUFS6 LEPR SNAPC4 RFC4 HERC6 ABCG4 DHRS7 LAMA3 ACO2 CDKN1B PROS1 HLA-E SLC1A4 CSF2 RGS16 CITED2 AURKB EIF4EBP1 CD9 TIAM1 ARHGAP5 KLK8 CALCRL IFI44L NFIL3 ARFIP1 PLPP1 TSC1 NARF IL17RB SLC2A5 VLDLR APOBEC3G GRWD1 BTG2 GJA1
Column: 41419_2024_6873_MOESM3_ESM.xls-Supplementary_Appendix_2-CFLAR

Genes (41): AAAS CD2 CSF3 CBR1 TIMP3 GSN ANP32E UNG PAPSS2 ALDH8A1 SPP1 CDK2 PRKAB1 BCKDHB PLOD2 PSME1 APOM PROP1 PRDX1 FANCC LAMC2 FAH EIF4A1 FCN1 JMJD6 HMGCS1 NDUFA7 CDC25A CMPK2 APOD CBFA2T3 CLU STEAP4 PPARG PCSK4 FOS GCLM CHRNA1 DUT CBL TIMP1
Column: 41419_2024_6873_MOESM3_ESM.xls-Supplementary_Appendix_2-RIPK2

Genes (40): TOR1AIP2 FH FBXO7 F2RL2 TFF3 NRAP TRIP13 GPR132 CCL5 DMAC2L GZMK QSOX1 SAMD9L GUCY1A1 WARS1 CD9 NASP NR3C2 POLR1H STOM AURKA GLDC ACLY EXT1 PLAAT3 LEF1 LGALS7 NET1 MPHOSPH10 PSMA4 GRHPR SSPN SFN IDI1 GOT1 EIF2S1 TSPAN8 BMP2 ALDH2 IL13
Column: 41419_2024_6873_MOESM3_ESM.xls-Supplementary_Appendix_2-NFKBIE

Genes (40): FAS ME2 SERPINE1 CMKLR1 PDGFB CASP1 EPSTI1 HRAS SLC29A2 TGFBRAP1 HSD11B1 MLLT10 CD9 COL3A1 UGCG PRKCB TPI1 SRP19 ABCA6 STAG1 TATDN2 TIMP3 CXCL3 H2AX NDUFV2 H1-0 ACOT2 RPS3 BMPR1B CTNNA1 SLC7A5 DST RFC4 IFNGR1 RTP4 STX5 LRPPRC SOCS1 F3 IL4R
Column: 41419_2024_6873_MOESM3_ESM.xls-Supplementary_Appendix_2-NR4A3

Genes (40): HMMR CCND1 RETSAT NOS1 CD99 UBA7 G0S2 PDK2 CLU OXA1L NFKBIZ SERPINA5 HEBP1 SLC5A6 VCAM1 STARD4 AMPH MVP NLRP3 PTPN2 PLK2 SPAG4 TMEM176B SLC35B1 CCND3 ELOVL6 XPOT KCNH1 CFH GNA14 ITPA NAT1 FASLG GPX1 SNRPG PDK3 TGFB1 GINS2 SCRN1 RABGAP1
Column: 41419_2024_6873_MOESM3_ESM.xls-Supplementary_Appendix_2-PHLDA1

Genes (40): ASNS GJA5 CYB5R1 IL4R SEC31A PREP FSCN1 ART3 TLR6 MIOS E2F8 ABCC8 ANKZF1 KARS1 PSME2 IL15RA IMPA2 CCN1 CASP1 BCL10 HBD P4HA2 EIF4E LSM4 MAP3K8 CASP10 CTNNB1 NDUFC1 PHB2 FADS1 JAGN1 FBXO5 FLNB POM121 DCC PARP14 IQGAP2 MDH2 SLC22A5 ADGRA2
Column: 41419_2024_6873_MOESM3_ESM.xls-Supplementary_Appendix_2-IER5

Genes (40): UGP2 SSB LRP1 GAPDHS TMEM97 BRCA1 ITGA4 PECR IGF2R POLQ RRAD VAMP7 ARAP3 SNCB BRF2 PSMD14 COL16A1 RCHY1 MXD1 TNFAIP2 MYF6 DHCR7 ADORA2B CLTC EPHX2 CHAC1 CA2 CLN6 PF4 UQCR11 LTA4H LAPTM5 HSP90AA1 B2M CCNB2 EDIL3 RAB4A WFS1 NUDT4 CITED2
Column: 41419_2024_6873_MOESM3_ESM.xls-Supplementary_Appendix_2-TNFSF9

Genes (40): FGD4 CDC25B MYBL2 ENO2 GNAI2 GCH1 GP9 CALD1 COL1A2 NDUFA5 BCKDHB NPHP1 CAT CSF2 RFC5 CTSD IDH3G PSMA4 IFITM2 SLC26A2 PEX12 STC2 PCNA CD37 ALDOB FBXO9 TGFB2 MYH2 LPIN2 POLE3 NIBAN1 EZH2 TRIM5 EIF4H SCAMP3 TSC2 COL2A1 MYOF PTGES CD38
Column: 41419_2024_6873_MOESM3_ESM.xls-Supplementary_Appendix_2-GEM

Genes (39): SAC3D1 DUSP14 PDK3 UGT2B17 CDH1 CAB39L INSIG1 AIFM3 CD79A TGFBI OLR1 POLD1 RAD23A S100A9 IL6 ABR CS JUN WWC1 PLSCR1 SMS AP2B1 PDIA5 MAGEE1 PPA1 GOT2 RPS27L CLGN GPX3 ACSL4 SRSF3 UROS C1S MAPK12 RAD21 FAH STC2 CAT FGF22
Column: 41419_2024_6873_MOESM3_ESM.xls-Supplementary_Appendix_2-GADD45A

Genes (38): STMN1 WAS CTSZ LAP3 HPRT1 RACGAP1 FBLN1 CCN5 GNMT INHBB MAST2 NABP1 ERRFI1 CYP2S1 CD38 RB1 CCT4 PTGER2 CLP1 NPY4R PALS1 CTSK YWHAH EXT2 IDH2 ATP6V1G1 ELMOD3 FYN EMP2 YKT6 PGAM2 PPP1CA ZMIZ1 CPAP SOCS1 RAB22A CIDEA PLAUR
Column: 41419_2024_6873_MOESM3_ESM.xls-Supplementary_Appendix_2-CXCL10

Genes (40): SEMA3B CKS1B DUSP3 LSM1 PPP3R1 JUP BRPF3 ZNF639 ATP5PB PPP1R15A LAMP3 AURKA RAP1GAP TFDP1 TMCC2 WDR37 NCK1 SGK1 OVOL2 MYC MYOG DLK2 ACVRL1 GDA CSF3R NME4 ELANE AP3B1 SUV39H1 CASP1 ORM1 SGCB ABCC5 SLC25A13 MTOR ITGAE LDHA ABCA9 ENO3 ACAA1
Column: 41419_2024_6873_MOESM3_ESM.xls-Supplementary_Appendix_2-PLK2

Genes (40): PRIM1 GNAI1 MYC PIM1 POLH PNRC1 CDKN3 ACTN2 MERTK TPD52 DLG5 ACSL5 CENPF HGF FBP1 HSP90B1 CRYZ WNT16 SPI1 PRIM2 BLVRA MUC1 ZMIZ1 ICAM1 HMGCR RETSAT SOD2 HCCS HMMR ECM1 CASP9 MYH4 PLAT IL1B EIF2S2 CLCN2 KPNA2 SDAD1 GBP4 ITPK1
Column: 41419_2024_6873_MOESM3_ESM.xls-Supplementary_Appendix_2-BHLHE40

Genes (40): MAPKAPK2 GAPDH RELA EIF4A2 MSH2 RAB40C LONP2 VPS28 PDK3 CDK4 ESRRA TNFRSF21 GYPC SOX3 GATA1 AGO2 INSIG1 IL4 PMP22 HMOX1 AEBP1 KIF20B ATP6V1H CDA LAMA2 RDH16 MAP3K7 ABCA2 RBP4 CLU HADHB WARS1 HPGD E2F1 TMEM164 SLC35B2 NCOA7 SLC6A14 ZNRF4 APOC1
Column: 41419_2024_6873_MOESM3_ESM.xls-Supplementary_Appendix_2-EGR2

Genes (40): FDPS MT3 DHCR24 SNRPD3 WASF2 FSTL3 PGF HIBCH PSME1 EIF4E GBF1 TMEM140 LAYN IL15 CRIP2 ERCC5 DHFR HBEGF RBM38 CDKN3 INMT ANKH SOD2 ATXN2 STAT2 ARL3 GCKR CHPT1 ITGB1BP2 CHAF1A PIK3R5 AGFG1 LY96 TNFRSF21 TNFAIP6 TSG101 ATP5PD CDON ATF3 CXCR4
Column: 41419_2024_6873_MOESM3_ESM.xls-Supplementary_Appendix_2-SOCS3

Genes (40): KLK10 PDHA1 ATAD2 MYH10 CD74 NOLC1 PIK3R3 NT5E PPP1R2 GNAI3 CTSS SNAP91 NFIL3 GPC4 GAPDHS SLC12A3 SUCLG1 ALB PRDX2 GRB2 MED13L PFN1 USP11 MEF2C UGDH CDH13 IL7R LGALS3 IARS1 TPM2 KRT18 FLT4 DHCR7 PSMD1 KLK8 CASP7 SLA ISG20 ABCA8 CDA
Column: 41419_2024_6873_MOESM3_ESM.xls-Supplementary_Appendix_2-SLC2A6

Genes (40): CAV2 SPON1 NOTCH2 IRF2 CENPE ECD RACK1 STAT5A DDX10 GMPR FLT3LG CD47 CNN2 PFKM GSTZ1 RPA1 RNF123 NOS1 TAF1C MTHFD1 FADS1 CHST2 INHBA SERPINC1 LUM ELOVL5 PSMG1 IL18 NDUFA8 GSPT1 SRF YBX2 DDIT3 ALCAM RHOB IMMT PRSS36 EGFR IRF1 SEMA3B
Column: 41419_2024_6873_MOESM3_ESM.xls-Supplementary_Appendix_2-PTGER4

Genes (40): IDH3B PFN1 TGFB1 STS LMNA KRT18 TAOK2 GOT2 STMN1 BMP2 SYNJ2 TMEM45A GNE SLC38A2 CKM GABBR1 MINPP1 GEMIN4 DNTT FABP5 RAPGEFL1 DLD CHFR ADH7 RET CCND2 TRIM14 TARBP2 PRF1 BUB3 UCHL5 PLA2G12A ANXA1 PSMA3 CYTH2 ITGA7 DIO1 DAB2 CNN3 ATP1A1
Column: 41419_2024_6873_MOESM3_ESM.xls-Supplementary_Appendix_2-DUSP5

Genes (40): FCGR1A EMP3 TNS1 RXRA SLC16A1 ITIH1 IGFBP7 MRAP CSF2 TNP2 PDLIM3 AMIGO2 GZMB YKT6 SMC1A MAPK10 POLH S100A11 BNIP3 CD82 TIPIN HMGCS1 IL12RB1 BCAN TARS1 PROCR SMAD7 PLEK2 GADD45B CPB1 MDH1 JAK2 B4GALT2 DHRS1 MID1 FUCA1 SMARCC1 TRAF1 PABPC4 OPA1
Column: 41419_2024_6873_MOESM3_ESM.xls-Supplementary_Appendix_2-SERPINB2

Genes (40): CACNA1H ILF3 TJP3 MARCHF1 IGF2 SLC25A11 H2AC25 MAP1B PLIN2 CCT5 ITGB1BP1 TNFSF9 FUT8 INSIG1 LCLAT1 ALDH18A1 LCP2 VNN1 KLC1 FDXR TK1 ZW10 PRSS23 CALR MDK SLC26A2 CRAT EPCAM CTSE ARID5B ATF3 CPEB2 EZH2 IL7 RNF4 CETN2 BASP1 CDK2 MAGIX IL2RA
Column: 41419_2024_6873_MOESM3_ESM.xls-Supplementary_Appendix_2-NFIL3

Genes (39): TP63 NMUR1 CAV1 IFI30 SOCS1 DNAJA1 MIOX SLC22A5 POLD1 TENT4A SLC26A2 ARHGDIG CNDP2 SOCS3 CDC7 CYC1 GSN NR1H4 PRPS2 FBN1 SQLE PTPN11 IL3RA INPPL1 IFNB1 CDCA8 THEM4 ZEB1 DDIT4 DMTN ETFDH MARK4 SIAH1 HBZ ITGA5 ATP5ME GALC CDC14B TTR
Column: 41419_2024_6873_MOESM3_ESM.xls-Supplementary_Appendix_2-SERPINE1

Genes (39): CLDN6 ACP1 SLC6A6 AMPD3 PTEN CALML5 ESPL1 VCAN ALDH2 CYFIP1 IL12RB1 ARL4A ADAM10 IL2RB HSPA4L CDKN2A PDHB KLF1 CANT1 SULT1A1 TNFAIP8 SLC25A19 SNAP25 CACNG1 ITPK1 IRF2 HSPA9 FCMR JAK2 MST1 RETSAT ARL8A INCENP IGFBP5 CASP5 RIT1 CD36 MGP HDGF
Column: 41419_2024_6873_MOESM3_ESM.xls-Supplementary_Appendix_2-TRIB1

Genes (38): CDK7 STAT4 RAB5A TLR1 CSF1 HLA-DMA GPC3 VEGFA SULT2B1 SMAD7 RNF11 ARPC2 SEC11A SLC12A2 IRF1 DYRK1A NCAPD2 ATP5MF BCL2 KRT1 CCR1 CKS1B F3 ECI2 PPFIA4 PCP4 EPHX1 PDE4B CEP57 SLC29A1 XRCC5 XPO7 PRPF31 ACE MKNK2 CHKA FETUB IFI30
Column: 41419_2024_6873_MOESM3_ESM.xls-Supplementary_Appendix_2-TIPARP

Genes (39): B3GALT6 SNX24 LPAR1 RXRG MB MKRN1 CROT FGL2 MTHFR PAPSS2 GPD1L PPP2R1B NDST1 CXCL1 PARP12 GOLGA4 ABHD4 PRRX1 CPQ BCAR3 CCT2 DGCR8 BRAF SDHD CNTFR CYP51A1 NEK7 IL15 NDUFB7 KLF7 SOD1 CD7 EXO1 RANBP1 SRC ALDOA UXT EIF4A3 CYP1A1
Column: 41419_2024_6873_MOESM3_ESM.xls-Supplementary_Appendix_2-RELA

Genes (39): HLA-DOB SPHK1 HSPA5 H2AJ CAB39L IRS2 WNT5A MRE11 POP4 H2AZ1 PBX2 TNFAIP6 NAB2 VDAC3 ALDH1A1 GAD1 SULT1A1 ACTN1 ABCB11 TFAP2C ARHGAP4 FGL2 IDH2 CNP CTSE ACSL5 IRAK2 C3AR1 SMOX SEC24D ATP6V1F PRNP SPOP LCK KARS1 PLA2G2A CDK5R1 RAD51 PTK2
Column: 41419_2024_6873_MOESM3_ESM.xls-Supplementary_Appendix_2-BIRC2

Genes (39): F3 ME1 TENT5A ITGB3 AKR1C2 ERO1A SURF1 SAP30 CDO1 SDC1 TRAF1 TFDP2 HSDL2 POMC MYOT RPS6KA3 RIPK2 UGT2B17 TRAF4 ARPC3 SCHIP1 AP1G1 DEK TRIM26 TFDP1 EEIG1 DDT EEF1AKMT1 CDC42EP4 PEX11G ATOX1 MTX2 CXCL9 ENO1 CD8A TTC39A KIF4A MAPK14 ENO2
Column: 41419_2024_6873_MOESM3_ESM.xls-Supplementary_Appendix_2-CXCL6

Genes (39): ADORA2B MAP4K2 IL4R PITX2 MAPK1 BCL2 TSC22D1 PLOD2 MEF2D CD44 CTSF VCAM1 SDHB HMGCS1 CADM1 IFT88 SLCO1A2 HMOX1 PUS1 PIK3CA CAPN5 EIF4G2 ERBB2 ICAM1 PNP SASS6 TLR8 GAA ALDOA LMNB1 CCND1 MMP14 VDAC3 MXI1 IDI1 CELSR2 TKFC GJA1 CEBPG
Column: 41419_2024_6873_MOESM3_ESM.xls-Supplementary_Appendix_2-LITAF

Genes (39): ADA PRSS23 XPOT LATS1 ALDH1A1 KIF22 TKTL1 MDH1 LSR GRK5 P2RX7 PCOLCE HBB CD274 NCK1 ITGAV BAG3 SDC4 CCL4 KPNB1 CMTR1 KLK7 PDLIM5 CSRP1 IER5 NPTXR SDHC SERPINA6 IER3 ID2 CYB5B PTEN IL7 IGF1 GOSR2 UGP2 SMTN CD151 TMPRSS6
Column: 41419_2024_6873_MOESM3_ESM.xls-Supplementary_Appendix_2-TNFAIP6

Genes (39): STBD1 OPHN1 SULT1B1 CPM SLC27A1 IL2RG JPT1 CLN8 KDELR3 SRM TMEM50A RPS6KA3 BCL2L10 NCS1 CD47 GREM1 CALB2 CXCL11 CDKN1A THNSL2 KLKB1 MIF UNG TAX1BP3 NME3 SSR3 MOSPD1 SLC11A2 EIF2S3 SHMT2 OLFM1 ATP5MC2 GZMB CD1D CACNA2D2 DUSP1 NEK2 TMEM100 CIITA
Column: 41419_2024_6873_MOESM3_ESM.xls-Supplementary_Appendix_2-CD44

Genes (39): GAA PLAUR STAM CD2 SMC1A CNP CSF1 LBR IMMT PFN1 RDH11 TSC22D1 LPAR6 NANP CA2 NR1I2 GCDH UBA2 BCKDHA ITGB1 CNTN1 CCL7 IER3 WASL CEBPB RAPGEFL1 MSRB2 RCE1 DCPS GTF3C5 GABARAPL1 STAM2 NAMPT CHRNG SLC25A37 TXNRD1 VLDLR SELL ADAMTS1
Column: 41419_2024_6873_MOESM3_ESM.xls-Supplementary_Appendix_2-INHBA

Genes (39): TPD52L1 C3 CTBP1 CCNE1 NR4A2 TFPI2 CALM1 MAP3K11 GADD45G PKLR TSPAN4 COL5A3 NCOA4 GCH1 CNOT2 MDH2 ASCL1 CAV1 FASLG GPD2 KPNB1 SELP P2RY2 TMBIM6 MOV10 HUS1 AMACR GC SLC30A1 IL11 RGS16 NT5C ZNF292 LTB GRINA ASB13 ABCA1 G6PD H1-6
Column: 41419_2024_6873_MOESM3_ESM.xls-Supplementary_Appendix_2-PLAU

Genes (39): CD40LG TIPARP BID GPR18 CD36 ALDH3A1 MMP3 NOD1 SLC25A3 IGFBP1 DOCK9 HYCC2 SNAP23 IL17RB KIF20B HSPB2 AK1 LEP ABCB6 NHERF1 ABCA1 CASP8 ACOX2 VCAN HSD11B2 MMP2 STC2 COL11A1 PSMA7 ABCA4 SOS1 CBX8 CDCA3 RHOB STAB1 AKAP12 SHC1 HRAS GMCL1
Column: 41419_2024_6873_MOESM3_ESM.xls-Supplementary_Appendix_2-MYC

Genes (38): SGCA ABCA3 TPST1 PTH1R PLAUR RAB1A SCD TOP1 MTNR1A CES1 SCN1B DAPP1 KYNU GTF2H1 CD36 SPCS3 KRT13 CDH8 IL2RA SLC6A8 SLC35B2 VDAC2 TXNIP TRA2B SOD1 SLC22A5 ABL1 POLG2 MEP1A FPR1 ASF1B CDC42BPA ADCY6 FFAR2 HTRA1 ATP6V1D TTR CISH
Column: 41419_2024_6873_MOESM3_ESM.xls-Supplementary_Appendix_2-TNFRSF9

Genes (37): TAP1 TFRC IL6ST ATP1A3 ELOVL6 H2AX FRK PDS5B PDHB VDAC2 ZFP36L1 POLA2 GP2 PTBP2 PGM2 ERCC3 FGF2 CDK13 ODC1 HCLS1 GP1BA SLC23A1 PROK2 HELZ2 RASGRP1 GLA SLC25A28 RFC4 NLRP3 SHMT2 PTK2B BDKRB2 COX5A UBE2D3 CAVIN3 EBP TIAM1
Column: 41419_2024_6873_MOESM3_ESM.xls-Supplementary_Appendix_2-SGK1

Genes (38): USP14 SLC1A4 CD207 COX7A1 ATXN1 GYS1 NAP1L2 SDC1 SRSF1 SNTB1 PSME2 IGF1R TDO2 NUDT12 PNO1 TIMELESS DBF4 CDK6 KIF1B ATP6V1B1 PA2G4 HYAL2 RCL1 CCND3 APOA1 TMEM176B PTGES ACADM GNAI3 APRT PLAT CCN5 LTC4S CAB39 EPB41L2 SFMBT1 DHRS2 SELL
Column: 41419_2024_6873_MOESM3_ESM.xls-Supplementary_Appendix_2-TNIP1

Genes (38): GSTT2 ITSN1 PIK3R3 STX12 ERCC8 COL4A2 SULT2B1 EIF3A PCBP1 FOSB AKAP12 GADD45A ADORA2B TKTL1 STIL WRAP73 PRKAR2A PERP PTCH1 MYL9 IFNGR1 HELLS AP2M1 RPS14 COX7A2L TACR1 ABCA1 SERPINA1 LARGE1 TRAFD1 SERPING1 ADRM1 FASN TOP1 LCP2 SPARCL1 AQP3 CCR8
Column: 41419_2024_6873_MOESM3_ESM.xls-Supplementary_Appendix_2-NAMPT

Genes (38): HNRNPA1 SPEG NOCT PLG TGFA PLAT ABL1 PAOX RAP2B BATF2 CD63 OPN3 KCNK15 NBN ENO3 ACTR3 PLXNB2 APP TF MEST SHROOM1 MAP3K7 TTK SIT1 EPOR GP1BA RMDN3 BHLHE40 H1-0 CRABP2 TIMM17A CCL5 ZBTB16 MGAT1 SLC7A1 UBE2S NPM1 IMPDH2
Column: 41419_2024_6873_MOESM3_ESM.xls-Supplementary_Appendix_2-FOSL2

Genes (38): CRABP1 PRKAG1 DMC1 CTF1 PRKN SCG3 PEF1 NCK2 ADRA1B IFNAR2 HMOX1 SLC67A1 CHST2 RIPK2 HSD17B14 LDLR KIF2A LRRC15 CD81 BRCA1 NKX2-5 TNRC6B ATP6V1E1 PRKDC KRT13 CDKN1A TOM1L1 POLB RNF31 S100A4 CCNA2 DTYMK CNOT6 TGIF2 COL3A1 COQ8A MTCH2 PSME1
Column: 41419_2024_6873_MOESM3_ESM.xls-Supplementary_Appendix_2-PNRC1

Genes (38): SOWAHC PPIA SLC2A3 PLXNB2 RAN PHKA2 HDAC9 CYBB DIO2 FOXC1 TNFRSF11B ACSL6 ANO1 NCAPH SYK GNG12 SSPN PPAT SPINT2 COL15A1 SDCBP DLGAP5 CCRL2 VAPA RRAGD HSPB8 ROCK1 CDC27 SOD2 PPARA CSNK2B GNB4 TOP2A MAFF NDUFA3 CPA2 KCNMA1 CKS1B
Column: 41419_2024_6873_MOESM3_ESM.xls-Supplementary_Appendix_2-ID2

Genes (38): GAPVD1 USP1 BCR SCGB1A1 SLC1A5 PRKAA2 PSEN1 TRIM25 SYNE1 CADM2 UGDH STMN1 SF3A3 ALDH3A1 TIMP1 BARD1 ZFP36 ARFGAP3 FURIN PEBP1 NUB1 HEXIM1 KCNH2 LCK CD59 SLC25A6 EIF3J MEFV EMP1 ELF3 UBE2D3 SIRT2 CCND1 RBP1 NCAPH2 PSAT1 IL36R CARTPT
Column: 41419_2024_6873_MOESM3_ESM.xls-Supplementary_Appendix_2-CD69

Genes (38): IDH3G GSR PROCR RANBP9 DCN EGFR EIF4G1 BPHL CHRM4 ACTA2 CDKN1C GALE HBEGF RAB9A ERCC1 ATF5 MRPL23 CLIC3 TRAT1 CCNA1 SPAG5 LAP3 MGST3 COMP IGF1R OLR1 ALOX15B CMPK1 XRCC6 REEP1 ATF1 CXCL10 SLC23A2 ORC2 DAD1 AGRN ELOVL5 OGFR
Column: 41419_2024_6873_MOESM3_ESM.xls-Supplementary_Appendix_2-IL7R

Genes (38): EDN2 MYO1C CACYBP PSMA3 SLC30A10 SLC38A3 ACADVL POLD3 CELF2 DLG4 PREP CAPN3 ODC1 PSEN2 KLK11 CX3CL1 MET TOPBP1 PEX11A UPF3B SPHK1 EFEMP2 ATXN1 MYL12A ATG10 HTRA1 YWHAZ ABHD6 SCARF1 REEP6 EPB41L2 CTSC MVB12A CCL22 CDC45 PSMA2 SLC2A1 HTR7
Column: 41419_2024_6873_MOESM3_ESM.xls-Supplementary_Appendix_2-EFNA1

Genes (37): NOL8 MYH10 APBB1 GCLM SOD2 NDUFA5 MSRB1 GUK1 LCT MAFF ETFA EDEM1 SYNCRIP SCG5 MTA1 SLC30A5 UBE2I PIN1 EBI3 PLAC1 XDH KLK8 RNF213 IL1R2 CA6 PABPC1 YRDC CAT ELF1 SIRT2 PODXL CXCL2 SEPTIN9 IDS ODC1 DUT MATN2
Column: 41419_2024_6873_MOESM3_ESM.xls-Supplementary_Appendix_2-PHLDA2

Genes (36): FYB1 NEDD4 KLF4 IRS2 HDAC9 NEFH PPARD DLD MTREX TNFRSF1A DEF6 HDAC2 PTPN21 XPO1 NFKBIA SYT11 LTA4H TACC3 PCOLCE2 CDKN1A TP53 BMF FABP6 LRP1 EFEMP1 CYP39A1 FZD4 ATP6V1D KLHDC3 BCAM DMP1 ABHD2 TIMM9 PELI1 KATNA1 SGCD
Column: 41419_2024_6873_MOESM3_ESM.xls-Supplementary_Appendix_2-PFKFB3

Genes (36): LAMC1 KIF5B SRI ADRM1 ABCB9 PEG3 IL1B PF4 AKT1 BAG1 HBZ SP1 ZFPM2 SORBS1 KIF18B SFPQ PRPF3 SCARB1 MAP7 TTC39B CFB TES CDSN POLR3K IDH3A LSM2 EREG RXRG DRAM2 TUBD1 ELOVL5 HCCS SERPINE2 LCK RORA KCNQ2
Column: 41419_2024_6873_MOESM3_ESM.xls-Supplementary_Appendix_2-CCL5

Genes (36): JAG2 BUB1 TM7SF2 CD86 VBP1 SLC30A3 DNAJB1 LYN AR DCXR DCP1A CDC25B PHF3 KRT18 TIMM8B B4GALT1 TMPO ACKR1 CPQ CELSR1 CYP4F2 PA2G4 GPC1 CACNA1B TPX2 VIPR1 SLC7A2 SEMA3B MAPK13 RPS6KA3 EPHX1 ANXA4 MGST3 DUSP1 TIMP1 SEC61A1
Column: 41419_2024_6873_MOESM3_ESM.xls-Supplementary_Appendix_2-YRDC

Genes (35): SRSF1 AP2S1 CCP110 RPS19 SEMA3C KIF3C PML FGF2 PLAAT3 PSMA3 IFIT1 BMP6 SCAF8 ATP6AP1 NGF POLA2 ACTN2 ATP1B3 TXNIP SEPTIN4 MYL12B PSMD9 DLST EFNA3 PSMA6 MIF MMP15 BATF TGFB2 RETSAT CHST2 CCND1 CCL17 TNNT2 ABI3BP
Column: 41419_2024_6873_MOESM3_ESM.xls-Supplementary_Appendix_2-IFNGR2

Genes (35): CNBP LIF FKBP1B RABIF TLR3 JAK2 ITGB2 LHX9 SHROOM2 DRAM1 ISCA1 RETN SIRT6 FMO1 RAC2 CXCR4 PGS1 PSMC3 VPS4B ITIH3 RELA GINS3 FEN1 FUCA1 CYFIP2 SLC7A5 TIMM13 SFN SERPINA6 IMP3 BRCA2 P4HA1 PPP1R3C VAV2 HLA-DQA1
Column: 41419_2024_6873_MOESM3_ESM.xls-Supplementary_Appendix_2-SQSTM1

Genes (35): TUBGCP6 GCH1 NPY5R STOM SLIT3 FBN1 TEAD4 CTCF AOC3 ABCA3 APLNR MPPED2 EGF CEL SPCS1 RPL18 DPYSL4 KRT1 ZNF707 PIAS3 AK4 APOC1 ACACA PINK1 HRG PDZK1IP1 WEE1 KDELR3 NOLC1 CDK2 GPR65 LIPE CFB UQCRQ TST
Column: 41419_2024_6873_MOESM3_ESM.xls-Supplementary_Appendix_2-BTG3

Genes (35): KNL1 BTC NUDT9 TIAM1 H4C3 GCLC EFHC1 DSC1 DNAJA4 CEBPA SULT2B1 SPTAN1 WARS1 ACVR2A SMAD2 PRKCD KDELR3 LAMA1 UROD C8G ESYT1 CASQ1 ESR2 TSN SLC1A5 MSH5 SLBP PNP SIGMAR1 ABCB7 SLC1A4 OSMR TARDBP RARA TALDO1
Column: 41419_2024_6873_MOESM3_ESM.xls-Supplementary_Appendix_2-GADD45B

Genes (34): PPP1R15A CHEK2 VEGFA PMEPA1 KLF5 GCH1 IDH2 CD14 TEX15 NRP1 CDK1 CCNA1 NOLC1 ICAM4 PALLD TOMM40 APOC2 GHITM DTNA CD34 KIF13B KMT5A IL10RA PAK4 IGF2R ESR1 DPYSL4 CCL7 CPT1A ITGAM CLDN7 IFNGR2 PDE6G VDAC1
Column: 41419_2024_6873_MOESM3_ESM.xls-Supplementary_Appendix_2-KYNU

Paper: PMC11237033 (part 2 of 3)
